Paper: PMC10143176
Gene lists read by software from the paper's tables and supplementary files (Rummagene). Names were converted to human gene symbols, whatever the organism studied; row order is not kept.

Column: jcm-12-02824.nxml--Inflammatory_Marker
Caption: and provide cardioprotective effects [145,146]. Serum inflammatory markers influenced by SGLT2is are listed in **Table 2**  Changes in inflammation and fibrosis markers in patients with T2D treated with SGLT2is [145,146]. Increase in level is marked as “↑”, decrease as “↓”, and significant changes (p < 0.05) as “*”Adiponectin aLeptinhsCRPTNF-αTNFR1IL-6IFN-γMMP7FN1CCL5HGFVEGFAFABP1
Genes (8): CCL5 FABP1 FN1 HGF IL6 MMP7 TNFRSF1A VEGFA
